Paper: PMC4758637
Source: Rummagene, which extracts columns of genes from supplementary tables. Genes are given as human symbols even where the study used another organism, and not in the table's order.

Column: pone.0149637.s002.docx-0-HGNC_symbol
Caption: as stringent IP condition, as confirmed by WB (data not shown) and peptide count (**S2 Table**)  Protein binding partners identified in mild (top) and stringent (bottom) IP conditions in monocytes.The criteria for protein selection were the following: proteins were at least 2.5 fold enriched over the isotype-type matched control IP (based on the normalized IBAQ value), or were specifically detected in the LFA-1 IP with a minimum of 2 and 3 unique peptides in mild and stringent IP conditions, respectively. Proteins were mapped to HGNC and International Protein Index (IPI) identifiers. Italic indicates proteins detected in multiple experiments and IBAQ values and peptide counts were taken from the best experiment.(DOCX)  Click here for additional data file
Genes (115): RPS13 RPL22 AP2M1 ATP5MF ATP5PO H2AC21 SLC25A11 CYBB RPL10A GIPC2 MDH2 IGK HBB PHB2 PF4 EEF2 PPIB ANXA11 HNRNPUL1 ATP5F1A LGALS9B TUBA1B ARF1 MT-CO2 ANXA7 HNRNPH3 DMD JUP HSPA5 PKM HLA-DPA1 TUBA4A NDUFS1 PCMT1 RAC2 STT3B GSN RPL15 CLTC GANAB HSP90B1 ANXA2 GAPDH SEMG1 MPO S100A9 MT-ATP6 IQGAP1 TRIM21 LANCL1 GSTO1 DSP DDX3X RPS27A GALC THBS1 HNRNPA3 CAPN1 DKC1 UQCRC2 PDIA6 PRTN3 ATP5F1B PRG2 RAP1A LGALS1 ITGB2 NACA SLC25A24 ACTBL2 HNRNPA1 ANXA4 QPCT NNT GNAI2 HNRNPAB AP1B1 ACTN1 RPS15A RPL13A HSPA8 RPS3 ANXA1 HMGB1 TPP1 FCN1 HSP90AB1 GIMAP4 MSN HNRNPA2B1 HNRNPD SRSF1 RPS4X ALDOA PLEC ANXA6 CTSS CLIC1 STK10 LYZ ITGAL PDIA3 GRN FUS RPL18A MNDA COX4I1 CTSD SAMHD1 PARP4 ENO1 UQCRC1 SRP9 LDHA ANXA5

Column: pone.0149637.s001.docx-0-HGNC_symbol
Caption: we now identified 171(IPI) proteins (mapping to 161 HGNC symbols) as LFA-1 binding candidates (**S1 Table**)  Protein binding partners identified in mild IP conditions in DCs.The criteria for protein selection were the following: proteins were at least 2.5 fold enriched over the isotype-type matched control IP (based on the normalized IBAQ value), or were specifically detected in the LFA-1 IP with a minimum of 2 unique peptides. HGNC symbols and protein names were assigned to the International Protein Index (IPI) in IPA. Italic indicates proteins detected in multiple experiments and IBAQ values and peptide counts were taken from the best experiment.(DOCX)  Click here for additional data file
Genes (160): RPL22 MIF HNRNPF SNX8 ITGAL ESD H2BC18 NUCLEOLIN CTSB SEC24C CSTB PDIA6 LDHA ACTR2 RPS16 ARPC3 RPS15A SIPA1 HEXB STT3A TMED10 PPP1CA HNRNPA1 CAPZB SNX9 ITGB5 MYL9 DDX39B LGALS9B EIF3A VDAC1 MAPK1 RPL8 PRDX1 RPS10 CACYBP PPP1CC SERPINB6 ELAVL1 RAB7A PDIA4 RPS9 RPL14 CFL1 ERP29 TPM1 YWHAZ CAMK2D AGO3 MYO1B VCL RPL18A RPL35 THBS1 ARF4 ALDOA PRKRA GNAI2 RPL13A NARS1 AP1B1 CARM1 RPL31 RAC2 ACOT7 C1QB RPL7A RPL18 RPS12 SEC23A RTCA RPL10 HLA-DRA IFI30 VASP MYO9B RPL30 RPS20 TUFM RPL13 LGMN TUBB4A LAMP1 ALDH9A1 BUB3 RPS4X DAZAP1 UQCRQ GSTP1 ARPC5 DSP GCA RPL15 ACTR3 RPL12 RPL26 RPS13 RPL9 GRB2 RPL27 RPL23A VPS35 YTHDF3 RAP1A ITGB2 CDK5 SH3BGRL3 CCT2 RPS2 RPS23 ACTA1 TUBA1B CLIC1 SLC25A3 PEF1 TPM4 LGALS1 GAPDH RPS8 SGPL1 GOT2 RPL28 SEC24A RPL23 CAPZA1 HNRNPA3 TXN RPS24 PRDX3 RPL11 ANXA1 CA2 MDH2 RPL10A RPL17 PFN1 TUBB4B PPIA RPS21 DMD RPS5 PCBP1 TIAL1 PTPRC NUDT21 RPS11 FXR1 PDCD6 PTBP1 RPL5 RPS3 RPS3A DYNC1H1 MYH14 SERPINB9 SEC23B SEC13 SSR1 CAB39 ERP44
